Gene lists read by software from the paper's tables and supplementary files (Rummagene). Names were converted to human gene symbols, whatever the organism studied; row order is not kept.

Genes (7): BCL11A, CCR5, CD7, CEP290, HBB, MAP4K1, PDCD1
Column: fonc-10-01387.nxml--Gene_target
Caption: CRISPR-mediated cancer immunotherapy and is currently the most employed strategy for CRISPR gene therapy (**Table 2**)  Biological intervention of CRISPR gene therapy in clinical trialsTCRα, TCRβ, PDCD1CCR5TCRα, TCRβ, B2MBCL11ATCRα, TCRβCEP290HBBPDCD1HPV16 and HPV18 E6/E7 DNACD7HPK1

Paper: PMC7427626
